Gene lists read by software from the paper's tables and supplementary files (Rummagene). Names were converted to human gene symbols, whatever the organism studied; row order is not kept.

Genes (2477): COXFA4, MADD, ARAF, HDGF, AKAP8L, EXOC4, ACO2, HIF1AN, SLFN14, SMARCA5, PLD4, STK39, TTC4, PSMC3, DNAJB1, PTPN23, PPP4R1, PLS3, PPP6C, EIF3A, AHCYL1, SART3, EIF2B3, KIF11, LACTB, TMEM33, KIF2A, DLG1, SUMO2, TNRC6C, SFXN3, RAB8A, PEA15, PARP4, MACROH2A1, AKR1B1, IARS1, CMPK1, AK2, GIT1, IPO7, CNBP, MAP7D1, PCID2, TKT, RPS3, GSS, PDLIM4, MVP, FKBP4, ZC3HAV1, EIF3H, GRSF1, ANXA6, LZIC, NT5E, PDIA5, BIN1, TTBK2, PLEKHA5, ITPRID2, TOP1, LRBA, USP9X, SCRN3, ALDOA, CAMK2D, UTP14A, STARD13, GNL3, MINPP1, PSMD2, TXN, ACTC1, TMEM106B, RC3H1, CYCS, FTSJ1, APOH, EXOSC10, POGZ, PPP2R2A, SEPTIN9, MRPS30, LIMA1, ATAD3A, PDIA4, RBMS2, MDH2, SNRPD1, CNN3, RANBP3, RPL3, ARL6IP4, WDR83, XRCC1, NCAPG, RECQL, HAUS6, AAMP, TSC22D1, UBAP2, TRIM26, BUB1B, PCMT1, IGFBP7, ARL4C, USP47, RAI14, NOP10, CTSC, NARS1, RPL27A, SMYD3, GOT1, FN1, CUL5, ACTL6A, FGF2, MRPS10, SEC24D, SHOC2, COX4I1, SRP68, NKAP, EXOSC9, CNN2, THUMPD1, NAP1L1, SEC16A, U2SURP, PPP2CA, SRPX, SLTM, DDX39B, LIMCH1, DDX20, SCFD1, NOA1, THOP1, DHX29, IST1, TNS3, MARK3, STRAP, COG4, PDGFC, SH3BGRL, ITIH2, IPO5, AKAP17A, IKBKG, AURKAIP1, MASTL, TCEAL3, UBASH3B, DHX16, ANKRD28, AP2M1, CSDE1, EEF2, RAB14, SP3, TRIM56, GRIPAP1, AP2B1, RBM12B, FBN2, SUPT5H, GDI2, HOMER3, SRP72, PFDN5, DNAJA3, RALY, MTHFD1, RPL11, CHERP, SRSF7, DCTN2, SPC25, PWP1, LYAR, COPS7B, PLBD2, AHNAK2, ZC3H7B, NR2F2, CHMP4B, PSIP1, NFXL1, CLASP2, PDCD5, SEMA3C, RNF2, EIF2AK2, DTX3L, PHIP, NDUFB11, MCCC2, NIBAN2, ARIH1, BAG2, AAK1, ARPC5, TOE1, DNAJA1, PFAS, NR3C1, STAT5A, CRKL, FKBP10, KPNA6, TM9SF3, GIT2, EFTUD2, RPA1, PDZRN3, HSD11B1L, NUDCD3, UBA2, PIP4K2B, CCDC88A, IQGAP3, AKAP11, RPS3A, ZC3H15, EIF3F, ARF3, G3BP2, RB1CC1, GMPPA, LRSAM1, TBL2, RANBP2, IDE, LYPLAL1, TOLLIP, GPSM1, PRPF3, ATXN2L, LGALS1, ACACA, ZNF598, ACYP1, PGM2, EIF2S1, ZC3H7A, PSMB1, MDH1, CIRSR, PDS5B, VPS16, LMNB1, ALDH3A2, TRIP6, NCDN, DCTN4, SIX3, ARHGAP1, EHD1, THUMPD3, GEMIN5, UPF2, EIF2S3, SF3B2, TNPO1, CNOT1, YWHAZ, BCAP31, HERC6, EPHA2, PPIB, HDAC1, RAB6D, NACC1, SRSF9, CCT6A, KIF7, PPP6R1, PSMD13, NECAP2, UFL1, TBL3, PPID, MCM7, MCM2, HMGB2, RABEP2, RPAP3, EHBP1L1, ASPH, MTR, EPM2AIP1, HMGN4, CMAS, NUFIP2, LOXL2, BMS1, GNAS, RPE, KRT18, TRAP1, MARCKSL1, RPS18, MYBBP1A, AGPS, SGPL1, HSPD1, CNDP2, UBE4B, MKI67, RHOC, SLK, GEMIN4, CCT3, SRPK2, MYOF, USP19, HYOU1, NOP56, SZT2, WDR12, APMAP, SRM, WDR76, TUBGCP6, PDE5A, UQCRC2, C1QBP, RABEPK, FUS, CIT, USO1, RPL6, TMOD3, TBC1D4, RBM15, RSL1D1, PDCD4, NUDT4, TRAPPC9, AHR, RBM28, SYDE1, MBOAT7, TSLIG3B, AKAP12, VPS33B, ARPC5L, PRPF6, PPIF, OLFML3, CTPS2, SOD1, MT2A, CBR4, CNOT3, HDAC2, TUT4, SEC23A, NUMA1, H2BC18, RAB11FIP5, PSMD12, ATP6V1A, RBBP4, DDX19B, UTRN, DCP1B, QDPR, FAM168A, PDIA6, KIF1B, COPS8, PDHA1, CALCOCO2, TMA7, CHUK, SYNE2, FRMD6, ZNF185, PABPC1, PSMD7, ANXA5, TBK1, NUDCD1, TRAPPC8, KRT6B, MIOS, ILF2, PTBP3, RCN2, NPEPPS, DOK1, SDHB, CAMKK1, ADK, TCERG1, EIF2AK4, MSRA, YLPM1, QPCTL, NEK2, TWF2, RHOA, RELA, TALDO1, CHD8, OSBPL8, ZW10, CUL4A, TRIM22, SF3A2, USP10, H1-3, CALML5, RAD50, TPM1, KPNA2, DTYMK, PPA2, TSC2, TFAM, MYO5C, HNRNPL, BTN2A2, UBE2K, PSMD8, OBSL1, SMARCA2, MEX3D, MRPS9, PLCB3, KHDRBS3, SNX1, SH3KBP1, NSF, ACP1, SRRM2, FRMD4A, JUP, CC2D2B, CHLSN, SMG9, ACTBL2, LTN1, MTHFD1L, GNL3L, TSR1, CASK, P4HA1, TP53BP1, PYCR2, H2AX, ZFR, ANXA1, SPATS2L, ME1, KRT5, EXOC2, PFN2, SRSF6, SHMT1, CTTNBP2NL, CDIPT, AP1M1, C1orf35, ITGA3, RASA1, S100A10, PDCD2L, DYNC2LI1, FHL3, APRT, RBMX2, EEA1, NMNAT1, AKT1, PPIL2, MKRN1, SUPT6H, OTUD4, ITGAV, GPS1, CCDC38, ZMIZ1, RBM27, TGM2, VPS29, AIMP2, ADAR, LRRFIP1, MRPS35, RPL8, CTBP2, EPS15L1, MRPS28, NRP1, ACOT9, COL4A2, MTREX, TSPO, DPF2, LPP, TARDBP, PHF5A, MRPS26, DGKA, MAD2L1, RANBP1, KIF4A, MRPL37, PSMC2, FDPS, SNX6, PTPN12, RABGAP1L, ERP44, SKIC2, DNAJC13, GALNT2, TPM3, KRT36, IGF2BP2, VAC14, APPL1, NT5DC2, DCAF7, FBLIM1, PDLIM5, AMOTL1, OPA1, PSME3, ISG15, BOP1, NTMT1, BASP1, TTI1, HNRNPU, USP14, PSMB5, FBN1, BANF1, RARS1, APEX1, LMO7, RPL4, CPSF7, WDR36, IVD, CDC42, HADHA, KANK2, ZSWIM8, ENO1, SPTLC1, ZCCHC17, BBS7, HSPA9, INPP5K, DSTN, SYNCRIP, CCNK, NCKAP1, TRAF3, DBNL, RUVBL2, RAB11A, CASP6, EIF3D, CYB5B, RPL23A, UMPS, TFB1M, DHX30, DARS1, ITCH, CCT8, TRIM32, RPL19, NCAPH, VPS52, MVD, NHERF2, EIF3E, MRPL28, MAP3K7, STAM, CCDC9B, RPS19, SH2D4A, DOCK7, VPS35, POLR3A, TXNL4A, DLC1, AP3M1, HSD17B4, PACS1, BBX, GTF2F1, HSPH1, HERC4, MON2, TMED10, APOBEC3C, SGTA, RPL10, GET4, ZNF384, STRN4, HEBP1, PFDN2, CAP2, ZCCHC3, RAVER1, GTF2I, VIM, PIN4, TPD52L2, ARFGEF1, CSK, TAGLN2, MT1E, LPCAT2, NXF1, PPP5C, EMC1, TUBAL3, SLC2A1, PFDN1, CCDC9, ARF6, PAK3, PPFIBP1, COPS3, PRDX1, AHSG, SVIL, ZNF281, CUL7, SDC2, SURF6, PLRG1, TFRC, PNN, PHF14, PSMA4, CAP1, HARS2, DYNC1LI2, DPYSL4, AKR1A1, SF3B3, SWAP70, IGF2R, FAH, ATP5F1B, CPSF2, GMPPB, CUL2, ENO2, SYNJ2, OGT, CAPN1, CDK13, VAPA, RDX, TCP1, ALDH18A1, VCAN, EIF4B, PPP2R2D, KIT, SUPV3L1, TRO, SMC6, KRT16, COPG2, TBCA, GRN, SCRN1, MAPRE1, PARP1, TAX1BP3, RBM6, HELZ, NCAPD2, MRTO4, HSPA14, HPS5, C19orf53, RO60, CLSTN1, TNRC6A, FAM120A, CPSF6, NOC2L, IGF2BP1, SURF4, DHX36, ECH1, NUP214, ARHGEF12, H3-7, GBE1, RBMX, C11orf58, GRWD1, PFDN6, CEP97, MAP7D3, FKBP3, PRDX5, LMNB2, VEZF1, PHB2, TRMT1, HNRNPF, MRPL19, PARP14, TMEM87A, VCL, MTMR9, SUCLG2, CHD1L, INTS10, CRELD2, PRPSAP1, PRMT1, LTA4H, RIPK2, TPR, PIP5K1C, MAP1B, SHMT2, NOL7, CNP, ERC1, THOC6, COL12A1, EEF1A1, MTAP, PA2G4, RPS6KA3, XPOT, ELMO2, CCT7, MRPL18, DNAJB14, KIFC3, PML, POLR1B, LRRC47, NDC80, RRAS, DNAJC8, FKBP1A, RBCK1, KRI1, ATL3, COPE, POLR1E, BZW1, NSDHL, RRM1, NAV1, SEC13, H1-4, SMARCD2, CARS1, PRKCA, BUD31, FAM133A, ELP3, TGFB1I1, ZCCHC24, NPLOC4, TUBB, PRPS1, RNF31, EEF1G, DNAJC10, NSRP1, SPATS2, ATP1A1, HM13, ARF4, USP34, LOX, ARPC2, RRP12, UBA7, DDX1, CCT4, CYB5R3, TUBB6, TRIM8, DCTD, SLC16A1, PSAP, FASN, ARL2, KLHL21, POP7, MTCL2, CDC5L, FAM91A1, MRPL27, CYFIP1, SMC1A, SH3BGRL3, GLRX3, PGK1, RAB2A, FERMT2, UBE2Z, EXOSC7, SMURF2, LPXN, IFT54, PRPF39, KIAA1217, PPA1, AP2A1, ARL8B, GTPBP4, RCN1, CDK9, NOL11, CCDC80, KRT8, RPL37, CS, PCBP2, HAUS1, HCFC1, THYN1, SF3B1, TAB2, WDR55, FAF1, MCTS1, HSP90B1, IFT74, RPS28, PHLDB1, ACTR2, PLEKHA2, SFSWAP, RRP1B, FLNC, TK2, PARP2, RNH1, MRPL3, SNX9, HDLBP, DLG5, DDX18, MPRIP, KIF3C, CCDC6, PBRM1, SNX5, RPL14, DECR1, CAPNS1, PYGB, TCF25, PDS5A, EXOSC1, RPS14, WDR82, EIF3I, DPYD, SEMA3A, LMNA, DPP3, PYGL, NFIC, PSMA2, HGS, LRRC40, IPO8, NIP7, ADSS1, FLII, RPL13, EIF5, DSP, EPB41L2, WDR35, TACC2, PFKP, RBM12, CCN1, SUCLA2, CAND1, RUVBL1, TRA2A, TBCD, SMAD4, DHX8, HNRNPA1, AIMP1, MTPAP, CSRP2, FAM171A1, CACTIN, DDHD2, RBPJ, RPN2, HK1, TXLNA, ATP6V1H, RBM17, HACL2, CHMP1B, TRIO, MRPL32, RNMT, WDR7, ARHGAP18, XTBD1, TRIM38, ESD, ATRX, OGA, KRTAP11-1, TMOD2, PKN2, NUP62, EIF3B, XPO1, ABLIM3, ETHE1, CWC22, FXR1, DAP3, BUD13, HSPA4, PDAP1, PRKAR2A, GPD2, TRIP4, CTNNA1, KIF5B, LARP4, RPS13, ELP2, ABCF2, SRSF5, PPIG, ERLIN2, HSPA5, LENG8, LIG3, TNRC6B, APOBEC3B, ARMC1, TRANK1, RAPGEF2, ANXA7, PRSS23, RPL36AL, YY1, NFIB, BCR, LDHA, AP1B1, SF3A3, ZC3H18, SAFB2, TUBG2, ALDH9A1, ACTN1, HPRT1, GART, UBE2E3, SKIC3, HINT1, DPYSL2, MRPL48, MECP2, ATP5F1D, DCBLD2, HSP90AA1, SHARPIN, FIP1L1, AKAP8, GLO1, PPP1R13L, GBA2, KEAP1, SLC16A3, PPP1CB, TWF1, TUBGCP3, RBM34, PLD3, DHX15, NUP85, TXNDC5, OBI1, CALR, CDC16, SBF1, CDKAL1, SNRPD2, YBX1, WDR6, TUBB4B, PITRM1, HLTF, PSMD4, NNT, ACLY, SLC25A22, PRKAG1, SEC24B, RFC1, SDF2, DNAJC7, PARVA, SNTB1, RAMAC, PIK3R4, WDHD1, NBR1, RPL34, BAG3, MARCKS, LZTS2, ARHGEF28, HSPA1L, TRIOBP, NUDT1, LUZP1, TTF1, NFKB1, MINK1, NMD3, AJUBA, XRCC6, GET3, RRP9, UBL4A, HADHB, TBC1D15, TMED9, MOV10, PARD3, EML3, IFIT3, SP100, AHNAK, COPS5, GNL1, DIABLO, LSM2, SF1, RPS20, MRPL30, FUBP3, CUL1, XPNPEP1, CCP110, PRKRA, RABGAP1, LAMC1, DNM2, SIPA1L3, WDR3, ZNF668, PAPSS1, NOC3L, ANKMY2, CKAP4, FKBP5, COASY, HNRNPK, DDX52, ANKRD50, ZNF268, ALS2, NQO1, EIF6, RPS23, GPATCH8, RAB5B, ADRM1, RPL9, UBR4, DNMBP, MRPL50, YTHDC1, PSMD3, DBN1, NSUN2, NPM1, UBE2L3, CHD6, ZKSCAN3, CDC40, ATE1, ARID1A, DDX24, PIN1, NUP160, SUN1, SET, SAR1A, TRIM25, SUB1, LGALS3, PATL1, CNOT10, SLC27A1, UEVLD, DDX5, PGAM5, CAST, CLIP1, DHX37, CAPN2, URI1, RNF214, FASTKD2, PGD, MAP4, KPNB1, CAPRIN1, USP7, ARHGEF40, CGGBP1, ST13, MAN2C1, ARHGAP29, FTH1, PSMC1, ARAP3, LAS1L, NF1, PHPT1, PRPF8, EGLN1, RPN1, NUF2, HERC2, NKTR, BAG6, ZNF326, PALM2AKAP2, ASMTL, AASDHPPT, MRPS23, HNRNPA3, PPIA, RPL5, GPX1, TOMM34, DCAF11, BAG4, LRP1, NOP2, ARPC3, HUWE1, PRP4K, NCOA5, PRKCSH, VBP1, PSMB4, TAGLN, KRT2, SERPINB6, CTBP1, TFG, KRT10, ADO, SUN2, SART1, GOLGA3, RPL27, EIF3L, MEMO1, PRDX2, RAP1GDS1, CPNE1, TRA2B, RPS9, MRPL20, BRIX1, NAA15, BIRC6, ALDH6A1, NFKB2, NUCLEOLIN, CISD3, NQO2, CHD2, PLOD1, DNAJB6, LARP1B, MYH10, PSME1, PIP4K2A, COL8A1, KLHL12, SCAMP3, LSM14A, DSG2, IKBKB, CLIC1, HLA-A, LARP7, EIF4G1, MICOS13, PSMC4, HNRNPAB, IVNS1ABP, SEC23B, HMGN2, FAM120B, SSRP1, GOLGA2, STIP1, SRSF1, METTL13, GID8, SRSF4, REEP5, KPNA4, KIF1A, SSBP1, SNRNP40, EIF4H, YARS1, GNAI2, ASL, NEURL4, NUP153, NOP58, PSD3, PSMA7, COPS7A, RIN1, PHLDB2, CETN2, QSOX1, TES, WFS1, MRPS18B, RPL13A, ATP2A2, LMAN1, GMPS, MARCHF7, HNRNPH1, PURA, TJP2, ACBD3, TUBB3, MAP2K3, CDC42EP1, SMC4, KPNA1, MYLK, LUC7L2, TBC1D10B, DDX46, ATM, PDLIM7, CARD6, PEAK1, CLTB, USP5, DYNLT2B, RAB21, ARHGEF18, LARP1, MALT1, TEP1, ANXA2, FLNA, OTUB1, TTLL12, TRMT112, EIF2B1, SCYL1, TXNL1, HERC1, EIF4A3, MMP2, SNRPB2, SS18L1, SACK1D, SNRNP70, FAF2, EFHD2, RARS2, CKAP2, CSTF1, LAMB1, RPA2, DDX60, ATP5IF1, FBXO45, PFKM, FNDC3A, HNRNPR, SMNDC1, SREK1IP1, PCNA, RAB13, PRXL2A, CDC37, MRPL47, PTMS, IRF2BPL, VCP, TIAL1, CAB39, WASF2, KTN1, UBFD1, PRDX6, FYCO1, CPEB4, TJP1, KHSRP, ACSL1, GSTP1, CABLES1, CELF2, PRKDC, CKS2, SLC25A11, GSTO1, ZBTB38, TDRD3, RPS11, DDX17, ARFGAP2, ZNF622, BICC1, STXBP1, SHFL, LUC7L3, HARS1, HOOK3, PPIH, LAMP1, ALDH1A3, LRPPRC, TUBA1A, GPNMB, GPHN, GNL2, ARFGAP3, NONO, UQCRC1, PCM1, CSE1L, IFT172, RPL18A, RPL15, GAPVD1, CDKN2AIP, S100A13, PDCD11, NAT10, FARSB, RAB5C, HK2, MBD1, CDC23, SUGT1, RSRC1, SSB, AP1G1, PPP1R18, RPSA, GALE, PNP, RPS4X, POLDIP3, TMCO1, PELO, TRIM68, KRT14, IPO11, CALD1, SNRNP200, CP, YAP1, MRPL49, ZNFX1, VDAC1, ARK2N, FUBP1, HBB, RAC1, SEMA7A, ERP29, IMMT, HMGA2, NEU1, ACSL4, NUP98, METAP2, DDX54, CALU, ZYX, IGF2BP3, DYNLL1, HEATR1, UQCRH, SNRPD3, SNRNP27, PSMD6, RPS15, SEC24C, JAK1, TARS2, BRPF1, LLGL1, PSMD11, DYNLT1, CDC123, PGM1, RBM25, MACO1, SUCLG1, IARS2, CEP55, ANP32B, PHKB, CSTB, POLR1G, PHF2, AZGP1, FXR2, UBA1, POLD3, PARN, CKAP5, MYO1B, DDX21, LIMD1, HMGB3, ITGB5, PRRC2C, PDXK, GFPT2, NUP54, MRPS16, CCNL1, RPS29, ACTN4, COPB2, DLST, UACA, PKD1L2, IRAK1, RBX1, YKT6, UGDH, NUDT21, ATP5F1C, PJA1, PRDX4, NAP1L4, NPM3, DST, CIRBP, MRPS5, KHDRBS1, SMAD2, TRNAU1AP, PAICS, SDC1, PMPCB, MCM5, RAB1B, TLN1, S100A11, UBTF, CDK6, IQGAP1, PRICKLE2, MRPS11, SCO2, NHERF1, SSR4, NEDD1, PSMD9, PNPLA6, CTNNB1, SLC25A5, MTA2, MEX3C, ZC3H4, GRB2, VTA1, GBF1, LARP4B, NRBP1, ZNF512B, MCM4, STAT1, EGFR, CPNE7, FBL, ME3, CHD1, ROCK1, RHEB, MYL6, METAP1, SMS, RPL26, MCM3, CSTF3, CSNK2B, NAA50, ACTR3, MAPKBP1, TOP2A, RPS6, NID2, DYNC2I2, CNOT12, SLAIN2, PCNP, PUM1, CPNE3, DYNC1I2, TPM4, UBE2N, DDX39A, UBA6, NOM1, HSPBP1, BSG, SMARCB1, NEK7, NUP88, HSPG2, ABCF1, HNRNPH3, PLEKHA7, ECI2, CUL3, EMC2, NOL6, ALB, RPL35, IPO9, ERLIN1, EPRS1, HEXIM1, SCP2, TMPO, RBBP6, CTSA, GTF3C3, MLH1, SMARCD1, KRT31, WDR5, CAT, IDH3B, SLFN5, HNRNPD, GSK3B, EBNA1BP2, DDX23, HSPA2, HECTD1, DDX6, BTF3, MYO1C, RTRAF, OTUD7A, POLR3B, LDHB, IFT57, HNRNPA0, HSPA4L, CSNK1D, RCL1, SEH1L, EIF2B5, RPL23, DDX51, UGGT2, HPS6, MYEF2, MPG, CYLD, ANAPC1, KRT35, IFT88, PEG10, RAPH1, U2AF2, SHB, SMAD3, UBR1, EIF2S2, OCRL, LANCL1, DHX35, PSMA1, CSNK2A1, S100A16, PDHB, HSPA8, PPP2R1A, SEC63, DDX50, SEC23IP, COPG1, RPLP0, ARID1B, SPTY2D1, AFG3L2, SHC1, MOSPD2, LGALS3BP, VPS4B, VPS26A, ACO1, EIF4A1, PCMTD1, HAT1, TNS1, MRPL2, PFN1, ROCK2, UHRF2, RPL31, TRMT1L, RAB7A, SFPQ, GALK1, ASAP2, SND1, TLN2, DDB1, HSPA12A, CSNK2A2, EEF1B2, MAP1A, SERF2, HTRA1, RPL37A, SRPK1, EIF4A2, ITGB1, MIF, GLUD1, KARS1, DUSP4, XRN1, HTATSF1, GNB1, TARS1, IFI16, DR1, ESYT1, ANKRD52, SH3BP4, KRT85, POLR2E, ANLN, CSNK1A1, RPL7A, CD44, HABP4, STAU2, RAB3GAP1, GTPBP10, PCMTD2, DNAJC16, ZFYVE16, ENDOG, NUCB2, RTN4, AHCY, RCBTB2, REL, GSK3A, NUCKS1, ASNS, PTPN1, TMEM43, DECR2, CC2D2A, UGP2, SPTAN1, ERH, BCLAF1, ARFGAP1, XPC, MAP4K3, PITPNA, CORO1C, WDR26, SRI, TIMP2, GMDS, COTL1, TRAF7, DRG1, CDK1, NAGK, DUT, RSRC2, PNPT1, H2BC11, PHLDA1, ZC3HC1, FERMT1, PFKL, ACTG1, TRIM5, IGHMBP2, EHD2, NIT2, COPS2, NMT1, EIF1AY, PARK7, COPS6, PAN3, RPLP2, ALDH16A1, RAB1A, CHORDC1, CHKA, HNRNPC, CACYBP, MRPL45, P4HB, POFUT2, LASP1, RAB3GAP2, NUP205, ANP32A, WDR33, WDR59, RFC3, GRPEL1, BUB3, TELO2, PLAU, USP16, TMCC2, AIFM1, ASCC3, UBAP2L, FNDC3B, ABHD14B, PKP2, GLG1, FECH, RPL35A, SRBD1, NME1-NME2, ATP5F1A, SECISBP2L, SFRP1, UBE2L6, MRPS12, STAU1, KRT1, SPAG9, SUPT16H, ADSL, ACOT7, IDH2, TRIM28, ASCC1, ERCC2, MRPL11, RPS16, DLD, EWSR1, DNPEP, MFAP1, RNPS1, MTDH, PDCD6, MSH2, DNM1L, MRPL15, PXDN, TAF15, DPCD, PLAT, NCBP2, SRP14, KRT75, RSL24D1, MBNL1, GTPBP1, SNTB2, PTCD3, VEPH1, PSMA5, TMEM237, ATP5MC3, FSCN1, PSMB7, GSPT1, MRPS34, CTPS1, UBE2M, FAP, RAD23B, PAK1IP1, MDN1, PRPF40A, BCAT1, DBI, TUT7, SMARCA1, MRPS27, PRKAR1A, RPL24, H1-5, TRAM2, XRCC5, SMARCC1, LOXL1, DCTN1, SREK1, DEK, CTSB, SACS, HPCAL1, PRPF31, WDTC1, STAMBP, CLIC4, WDR11, PSAT1, POLR2F, KLHL5, S100A6, TMED2, RPS10, EIF4G3, BCKDHB, DYNC2I1, STAG2, ABCF3, CCT2, ATP5PO, RPL7, IGFBP3, COPB1, RIF1, CAMK2G, PAPSS2, SMARCAL1, MIDEAS, CARM1, HNRNPUL2, SIRT1, SORT1, BLVRB, TUBA1C, H2AZ1, RBFOX2, RPL22, RPL26L1, CLPTM1, FHL2, DNAJB11, AARS1, RSF1, CCT5, TTC1, ZCCHC9, STAT6, PTPN14, PDIA3, GBA1, PLEC, ANKFY1, RPL36A, ARID2, SNIP1, ARRB2, CFL2, ETFB, ACSM3, EIF4E, RBMS1, HSD17B12, MRPL43, RAB35, RPL28, MYL3, PPIL1, RABGGTB, GPATCH1, RPL29, ZNF221, COL4A3, PBK, RPS27A, GNE, PCBP1, MAP2K2, TRMT61A, FLG2, AFG2B, PRRC2B, BAZ1B, SEC22B, TGFBI, CLTA, ATP5MG, NKRF, CDC27, ATXN10, ATIC, RPL30, PURB, SKIC8, MRPS25, OXSR1, CTSZ, HLA-C, HNRNPH2, TANC1, SMARCE1, ZNF146, CAPN7, HSPB1, GOPC, DKC1, PPP4C, CENPB, MRPL21, MRPS24, MEA1, GTPBP6, MSN, LSM7, SPECC1L, MAPK3, VAMP5, ERAL1, PARP9, HMGB1, PGM3, FHIP2A, VPS39, MSH6, NASP, ALDOC, USP54, EIF4G2, DPP9, MOGS, CCN2, RNF40, UBR2, PDLIM1, PTGES3, ULK1, STUB1, KIF14, PLAA, SNRPE, API5, SNRPC, ZNF512, PPM1F, MMP14, LUC7L, LRPAP1, PKM, ITGA2, HSDL2, NEMF, YTHDF2, MRPL4, AHSA1, TRIP12, LTV1, RPS2, NFX1, ADD1, SLC25A6, SEC61A1, PAFAH1B3, PPP1CA, NMT2, PHGDH, RAC2, KRT83, ACOT8, LSM14B, LRRC59, LPIN1, LARS1, ERCC6, G3BP1, XRN2, RPL38, RIC8A, CDV3, FN3KRP, KRT80, NGLY1, DNAJA2, HIBCH, POLR1C, TPI1, MRPL36, RPS25, KLHL22, PSMC5, GLMN, RIPK1, SMTN, CCNT2, WBP2, RRBP1, TXNRD1, DYNC2H1, HMGA1, PTGR1, SMC3, PRUNE2, YWHAB, RAF1, NUCB1, WNK1, INF2, EZR, COX6B1, SMYD2, FH, SSR3, TOR4A, DVL2, GGH, FLNB, BLVRA, ANKRD44, RPLP1, HP1BP3, PRDX3, NUDCD2, COPA, GAK, PSMB2, PRMT5, CUL4B, UAP1, YME1L1, EDF1, RPS8, RAB34, DYNC1H1, TMPRSS13, UBE3A, CORO1B, AIP, ECPAS, TUFM, MAGED2, ADH5, GAPDH, POP1, UXT, USP13, WDR1, S100A9, DERA, MLF2, BICD2, AP5Z1, WARS1, ZNF609, RPL10A, RBPMS, VDAC2, EIF3K, SLC25A1, YTHDC2, BDH2, SRRM1, SMCHD1, RSBN1L, PRRC2A, TIA1, TUBGCP2, DYNC1LI1, RP2, PCBD1, CAV1, SEPTIN10, CBX5, PCBD2, NACA, NCEH1, AKAP13, NT5C2, EIF2D, TXNDC12, TUBA4A, CSTF2T, MAB21L1, ERCC4, YTHDF3, TTC3, GFPT1, RPS12, DPYSL3, DIS3, NDRG1, ENG, NEK9, SPECC1, EIF3J, SEC24A, PKN1, DYNLRB1, ZRANB2, MAGED1, ERI1, VPS18, TOP2B, AGL, H1-1, STAT2, PHB1, MAT2A, EMD, KRT9, PICALM, IMPA1, TMSB4X, EIF4EBP1, USP15, FABP5, IFT70A, DCUN1D1, PRCP, BRD9, ANKRD17, NSFL1C, DNAJA4, RYR1, ABCE1, PTK2, PACSIN2, VPS11, GTPBP2, MEPCE, PRPF19, TBC1D2, OSBPL3, MYH9, MRPS2, POLR2A, CCND1, DNAJB4, HSP90AB1, UPF1, EPB41L3, POLR2B, SMC2, CHCHD4, PSMB8, PHF6, FEN1, MAPK1, ANXA11, USP24, SPAG1, DCAF5, SQSTM1, ZNF771, AMPD2, GTF2F2, PLIN3, CDK17, PALLD, YWHAG, TPM2, SON, MRPS22, PTPN11, SNX27, SERPINB2, DHX9, DNAJC9, TBCB, OGDH, BBS9, CTNND1, KRT17, USP40, TBC1D5, SAP18, ELAVL1, TPT1, YWHAQ, CSRP1, TSN, PGM5, KRT33B, LSM6, MAGOHB, MRPL39, HTRA2, GCDH, EIF3G, ARHGAP23, LTBP3, CTCF, DNMT1, WDR19, CHAF1B, SRRT, ZC3H14, EIF3CL, PAWR, ARCN1, WDR43, SLC25A3, GSDMD, KRT13, POLD1, FHOD1, PRPF4, DDOST, PRPF38B, RPL21, SNRPA, MMS19, SORBS3, ATP6V1B2, PLCG2, POLR2L, SUGP2, RPS27, MYL12A, MAP1S, CNIH4, TSG101, ACTR1A, PPP2CB, SRGAP1, PABPC4, CAPN5, PHLDA2, ATXN2, RNPEP, SMU1, PDCD6IP, MRGBP, NCLN, PPP6R3, LSS, PDP1, PSPC1, NCOA7, PSMD14, NR2F1, IQSEC1, TIMM50, SERBP1, PSMB3, FRG1, TCOF1, MAPKAP1, UBR7, CDC42BPB, CRYZ, PSMG2, TLK2, RHOT1, PPM1G, TRMT2A, CAD, VPS13B, ETF1, UTP6, SDHA, EXOSC6, RCC2, KDM1A, TPP2, ITPA, GOT2, PPFIBP2, TECR, CHD3, PIP4K2C, UBXN4, ECHS1, SIN3A, RNF213, SMARCC2, PFN3, RPS21, MTMR1, PSMC6, THRAP3, CHD4, ASCC2, MRPS14, AP3D1, CAPZA2, HEXB, ANTXR2, APOL2, ENSA, SERPINH1, GDI1, MYCBP2, SRSF11, STAT3, PPP6R2, NHLRC2, IRS2, TF, PNMA2, KLC4, COIL, PSMA3, TRIM21, ORMDL2, GPN1, H1-10, KNTC1, YWHAH, UBR5, DNAJC2, PEPD, ZFC3H1, ACAP2, MCM6, NUP155, VPS13C, RABL6, TSLIG3A, RANGAP1, AFG2A, DNAJC3, DYNLL2, CISD1, EMC6, PGAM1, PCBP3, H1-2, HNRNPUL1, CLTC, KIF5C, PDE1C, RPS15A, DNAJB2, THBS1, PPP1R9B, RPS7, PRKAA1, CTTN, GREM1, VPS33A, ZNF624, STMN1, MRPS15, HSD17B10, HELZ2, RBBP7, OSBPL9, CANX, RPAP1, AP2A2, ALYREF, ATG13, DHX57, KDM3B, MRPS6, POLR1A, CDKN2A, CCDC124, PLOD2, PPP2R3A, CAPZB, TTC28, PAFAH1B1, CEP170, UTP23, ZNF800, PEBP1, ACAT1, SEC31A, ZSCAN20, MAST4, CAPZA1, DLGAP1, ARHGDIA, SORD, FAM111A, IMPDH2, UNK, ILF3, MRPS31, MCMBP, DAZAP1, UBE2O, GTF3C1, SLC1A5, GLS, PES1, SNRPB, FTSJ3, FKBP9, AP3B1, RBM39, NCBP1, KIF20B, TRAFD1, HNRNPA2B1, GAA, G6PD, SF3A1, PPP1R12A, SRSF3, CTR9, MYO1E, ABR, EIF2A, AFAP1, NANS, RRS1, CWF19L2, FKBP8, PEF1, NUDC, MCC, HMGN1, FLOT1, REST, TIPRL, CNTNAP1, BABAM1, CCAR1, TBL1XR1, ADNP, PLOD3, ZNF638, SAFB, HSPE1, STT3A, SH3GL1, PPIP5K2, ARGLU1, MLEC, RPL36, LYPLA2, EDC4, UGGT1, FARS2, RICTOR
Column: elife-39655-supp1.xlsx-HA-WDR60_Pull_downs-Unnamed_6
Caption: Excel file listing proteomic results.Page one shows results of HA-WDR60 pull down in WT and WDR34 KO cells. Page two shows results of HA-WDR34 pull down in WT and WDR60 KO cells. ‘Description’ refers to Homo sapiens RefSeq database. ‘Identified in # experiments’ shows protein presence in 1/2 or 2/2 separate analyses. Proteins are listed in order of abundance comparing WDR34 or WDR60 KO cells respect to WT

Paper: PMC6211827 (part 1 of 2)
